Source: Rummagene, which extracts columns of genes from supplementary tables. Genes are given as human symbols even where the study used another organism, and not in the table's order.

Genes (13): RPS14, RPLP2, COMP, MT-CO1, MT-ND5, SCN2A, FABP7, RPL21, RPL38, CD59, RPL32, RPL39, RPS28
Column: genes-08-00031.nxml--Infected
Caption: of 3418 DEGs were annotated (Table S1). Immune relevant DEGs were further manipulated manually (**Table 3**)  Immune relevant differentially expressed genes (DEGs) after NNV infectionCytokineCCL2IL12BCCL34A.4CXCL13CCL19CXCL6IL18R1CXCL8EBI3CXCL9CCL4IL1R2CXCR4CRLF1XCR1IL13RA1ACXCR3IL12ACathepsinCTSLCTSHCTSKCTSOCTSSCTSZCluster of differentiationCD274CD4CD209ACD48CD209DTSPAN6ComplementC4AC1QAC4C1QCC1SC1QBC7CFBLectinCLEC4MLGALS9FUCL4_ANGJACLEC10AMBLLGALS3LGALS3BPAUbiquitinationUBL4AHERC5HERC6USP18USP12UBR1TRIM21TRIM47RNF213TRIM29TRIM39TRIM25HERC4TRIM16TRIM14OthersRSAD2IFI44IFIT5SOCS1MXNKLFCGR1AFCER1APIGRLYG_EPICOSAMD9IRF4GVINP1TMEM173MPEG1HSP30GZMAIRF3EIF2AK2IRF1PSMB6L-BCASP3PSME1IFIH1PSMB8GRNMR1SOCS3IGSF3IRGC

Genes (10): RPL21, CCL2, RPS14, RPL39, RPL38, MT-CO1, UBA52, RPL29, COMP, RPS28
Column: genes-08-00031.nxml--Unnamed_5

Genes (79): CXCR4, TRIM47, IGSF3, FCGR1A, UBL4A, SOCS1, IFIT5, SAMD9, CTSK, SOCS3, STING1, CCL19, IRF4, RNF213, GRN, TRIM16, HERC5, CTSS, CASP3, CFB, MBL2, C1QB, CTSH, EIF2AK2, EBI3, UBR1, TRIM25, CXCL6, CTSZ, C1QC, CTSL, IL12A, IRF1, HERC4, PSMB8, USP12, IFI44, CXCL9, IRGC, CLEC10A, TRIM39, CCL2, LGALS3, IFIH1, CD274, C4A, GZMA, C1S, FCER1A, LGALS9, CXCR3, IRF3, TRIM29, IL18R1, CD48, CCL4, IL12B, TRIM21, MX1, IL1R2, GLIS2, HERC6, XCR1, USP18, CRLF1, CD4, C7, MR1, C1QA, RSAD2, PSME1, MPEG1, CXCL13, TSPAN6, CXCL8, TRIM14, CTSO, CLEC4M, PIGR
Column: genes-08-00031.nxml--Name

Paper: PMC5295026
